Paper: PMC11937418
Gene lists read by software from the paper's tables and supplementary files (Rummagene). Names were converted to human gene symbols, whatever the organism studied; row order is not kept.

Column: 41467_2025_58319_MOESM3_ESM.xlsx-S2_Stool_proteomics-Unnamed_3
Genes (146): DECR1 CES2 CROCC MME HSP90AA1 ENPP7 HHLA2 DEFA1 GLB1 RPL6 DLD CAPNS1 EEF1G WDR1 FABP2 APOA2 SMR3B TXNRD1 MMP9 TXN DPEP1 CYBB H2BC18 ACO2 SGSH PIP ITGB4 ANXA1 RDX CAPZB NAXE STOM LHPP DCD SMPDL3B ECH1 CKMT1A PEPD CRISP3 ABAT LMAN2 SIRPA KRT4 SQOR COX4I1 TALDO1 NPC2 PSMA4 ELANE NHERF1 CAPN5 VDAC3 LAMP1 PEBP1 KRT10 CLIC1 KRT19 ASS1 CAD CRYAB SERPINA1 SLC25A3 BANF1 SERPINA6 FTH1 PRDX6 SERPINF2 SLC3A1 MYH3 APMAP ANXA4 PSMB8 ITGAM MUC17 CTSZ HLA-DRB1 SPINT1 RPS18 PNPT1 GPA33 GP2 LXN PITHD1 SRI CHP1 DLST CST3 HPX H2AC20 FABP6 CEACAM6 CAPZA1 PDIA6 RPN1 CEACAM5 KRT6B RPL18 CPA1 FBP1 KRT1 ALPL ITGA2 NT5E KRT2 P4HB PRSS8 GCA FGG HSP90B1 SERPINA7 XPNPEP1 TUBA1A NOS2 APCS PTPRJ GRN CYSTM1 CANT1 KLK1 SMIM24 ALDH2 TP53I3 SLC44A1 C9 PRKCSH FTL LRG1 ORM1 AGR2 CTRC PLA2G1B GIPC1 SERPINB4 C1QBP ACAT1 GLOD4 ATP1B3 APOA1 CEACAM1 S100A11 HLA-DRB4 CEL PGD FGA GPI PGM2
